Source: Rummagene, which extracts columns of genes from supplementary tables. Genes are given as human symbols even where the study used another organism, and not in the table's order.

Genes (22): CIC, CDKN2A, HRAS, AMER1, BRCA2, MYCN, NF1, FLT3, DNMT3A, PTPN11, MET, PIK3CA, BRAF, TERT, FGFR1, ALK, KDM5A, TP53, ERBB2, KRAS, MTOR, EED
Column: 41467_2023_38195_MOESM3_ESM.xlsx-Figs_1-4_Suppl_Figs_1_3_4-Unnamed_4

Paper: PMC10163008
